Gene lists read by software from the paper's tables and supplementary files (Rummagene). Names were converted to human gene symbols, whatever the organism studied; row order is not kept.

Genes (42): SAE1 VAMP1 EIF4EBP2 TAPBPL UQCC5 NTNG1 NRIP1 KRTAP3-1 DDIT4 KRTAP1-1 KLHDC8B SLC25A33 MCU TSSC4 NEDD4L NT5DC2 HNRNPUL1 SRGN TRPM5 RHBDL2 CDK13 PIK3CD FRMPD1 CCDC71 NDUFB6 DNAJB12 GLYCTK AXL RIGI CD81 MRPL51 LRRC20 TMEM117 TOPORS NCAPD2 PBRM1 TMEM201 ACO1 CCDC141 FOXP1 IHO1 PTCH1
Column: ab-23-0304-Supplementary-Table-S6.pdf-12-GAPDH

Genes (43): RRP36 CDK13 AMN1 TMEM201 ERC2 KLC4 PDE11A KLHDC3 CACNA2D3 CAVIN1 CYTIP MRPL2 ADGRV1 INPP4A ZNF385B B4GALT5 RUNX2 MEA1 TMEM117 KRTAP1-1 PDE4D TNFRSF9 PRDM14 KCNQ1 PPP2R5D CNOT7 ZC3H3 PIK3CD ZCCHC7 RNF121 ITFG1 VPS37A OR5AS1 OR4N5 NCOA2 IMMP2L CUL7 IL18BP ADAM28 NUMA1 FMO2 OR4L1 ZDHHC2
Column: ab-23-0304-Supplementary-Table-S6.pdf-13-SOX6

Genes (50): RTP5 ZFP3 SREK1IP1 CCL24 SUGCT MICU1 MYOCD KANSL1 DPH6 PARK7 TANC2 DCAF6 FSCN2 CCL26 ENDOV TSPAN15 SCIMP ANK3 KIF6 ACAP3 IQCF1 CPTP DSTYK CDK18 ARHGAP26 FAAP100 PDE4D CRYZL1 KIF1C TREML2 UBE2J2 ERC2 KCNQ1 ITSN1 INTS11 ASAP1 NPLOC4 PUSL1 RTN4RL1 TREM2 SCNN1D CWC27 IFRD1 TMCC2 IQCF2 KCNT2 IQCF5 NPTX1 LSMEM1 TREM1
Column: ab-23-0304-Supplementary-Table-S6.pdf-14-NTNG1

Genes (50): KRT23 SEMA3G SMG6 IP6K2 ADCY8 CELSR3 OGDH UPP2 ADORA2B CD81 CFDP1 ARHGEF15 SNX10 SACM1L SP6 CBX8 TNNC1 SLC25A26 GSE1 RANGRF FOXP1 TSSC4 TRPM5 SLC25A35 GLB1 ZMIZ2 DDIT4 NTNG1 NEDD4L EIF4EBP2 PDE4D SCRN2 LMO2 ASCC1 TNFSF14 GPR33 FTO PFAS RPGRIP1L FRMD4B TMEM68 NISCH ANAPC16 VPS26C SPECC1 NODAL NCKIPSD NXNL2 BCAR1 CBX2
Column: ab-23-0304-Supplementary-Table-S6.pdf-15-IRX1

Genes (47): TXK FAM149B1 PRKAR2A GSDMD ZCCHC7 HS1BP3 NAP1L4 EVL MPP7 ECD EYA1 SGK3 SMG6 ZC3H4 VPS50 PIRT DENND6A ADAR GPR179 ZNF770 ZC3H3 GLB1 SPECC1 CACNA2D2 AUH CARS1 RHBDD2 TCTA TANC2 MRPL45 SAE1 DPH6 CYB561D2 ADORA2B ERCC6L2 MYMK NPRL2 KCNQ1 CCR4 ADAMTSL2 KCNA5 ZSWIM7 CDKN1C RHOA RBBP5 B4GALT5 AQR
Column: ab-23-0304-Supplementary-Table-S6.pdf-16-SKINT1

Genes (49): RNF121 NCOA2 CDK6 SLC26A11 FHIT YME1L1 EEF1D RD3 SESTD1 RBBP5 DSTYK KCNT2 MICAL2 ELK4 SLCO5A1 MYOCD LMO2 ZNF177 CCDC141 STK39 SLC16A7 OLIG2 ANKRD55 SLC60A1 EML1 FAM221B CBX6 YTHDF2 HINT2 ANKRD26 ARHGEF3 CARD14 KANSL1 GRAP2 LSMEM1 SPAG8 CCDC158 GLRA3 EVL CNOT10 SHROOM3 EYA1 SGSH BAZ1A GMEB1 TAF12 NPR2 RPGRIP1L NAPRT
Column: ab-23-0304-Supplementary-Table-S6.pdf-17-MROH6

Genes (48): LYSMD1 SCNM1 TTC3 DNAH2 EYA1 ARHGAP33 USP47 GRIK3 EP300 TAF12 NUAK1 PPP1R9A RAB42 PROSER3 PRKAR2A GOLM1 NAA35 CPTP EPC2 PRODH2 DOCK5 L3MBTL2 DPH6 GLRA3 VPS72 ACAP3 INTS11 PATJ TAS1R3 TMEM88 RFT1 KDM6B NAA38 DVL1 SEMA6C PUSL1 GSE1 TMOD4 MXRA8 CYB5D1 DKK3 IP6K2 RUNX2 VPS26C FRMD3 TIPE2 HS1BP3 RAD50
Column: ab-23-0304-Supplementary-Table-S6.pdf-18-U6

Genes (46): STAB1 RBM6 MON1A CFAP70 CREBZF SYTL2 GPX1 STAU2 REEP1 CYTIP COA5 GNRH1 UTS2 CCDC141 CDK6 JAK2 CCDC89 PIK3CD INPP4A MST1R GLRA3 CYB5D1 SFMBT1 KIF6 KANSL1 USP4 SHB CLSTN1 DOCK5 FAM241B ZFP3 KCTD9 TMEM126A FRMPD1 TBX21 ANKRD11 RHOA NT5DC2 EVL TMEM88 CHD3 RFT1 TBKBP1 NAA38 SPATA6 KDM6B
Column: ab-23-0304-Supplementary-Table-S6.pdf-19-ADGRV1

Genes (48): CCDC137 ADGRV1 CDH18 KCNQ1 AMN1 VSTM5 INCA1 AIFM2 MARCHF8 CNOT7 TEPSIN UNC50 COA5 ENO3 PFKFB3 OLFM2 NCOA2 PARK7 SLC38A10 PIN1 WRAP53 KIF1C ARL16 MICAL2 VPS37A UBR2 DNAH2 PFN1 CEP290 HGS TNFRSF9 NEFL CEP131 CAMTA2 SLIT3 SPAG7 KCNT2 FTO SLC25A10 CCDC6 FOXP1 MRPL12 CWH43 MACROH2A2 NDUFAF8 EFNB3 TRABD2B FHIT
Column: ab-23-0304-Supplementary-Table-S6.pdf-20-ADAM3A

Genes (49): ZFHX4 IP6K1 CACNA2D3 ITIH1 EMC8 PLEKHG6 BORCS6 TNFRSF1A UBA7 ZCCHC7 MAP3K14 FMNL1 UBE4B DDX21 OLFM2 IMMP2L NT5C1A COX4I1 KIFBP USP47 AGTPBP1 TBKBP1 CCDC148 MARCHF8 IFITM10 SCNN1A AURKB GOLM1 SLC38A10 TBX21 CTC1 KPNB1 MRPL23 NEDD4L ZC3H3 CDHR4 INKA1 TRAIP GHR PTCH1 PAX5 UPP2 ANKRD55 HEYL NEK4 PARD6G NDUFAF8 ACO1 TEPSIN
Column: ab-23-0304-Supplementary-Table-S6.pdf-21-U6

Genes (46): CTSB ZNF428 PLAUR PDE11A ACO1 ANKRD55 TNFRSF1B PTK7 BBS5 PRORP AKAP8 RPS20 MACROH2A2 CTNNA2 PRF1 IQCF6 SRRM5 DOCK5 CADM4 SRF FRMD3 VPS13D BAZ1A GRM2 TMBIM4 CUL9 PDZD2 TNFRSF8 CABCOCO1 DNAH1 PRKAR2A CDK13 ADAM18 SLC25A20 SHANK2 MOS LLPH PPP1R9A KLHL41 TMEM217 MRPL23 PRKD3 SHB TFEB EYA1 KCNMA1
Column: ab-23-0304-Supplementary-Table-S6.pdf-22-AMN1

Genes (49): KAT2A CYP2S1 ERC2 RAB5C MST1 ALOX15B SUGCT FOXP1 MAP3K14 IMMP2L PAG1 CDCA7 EYA1 ALOX12B GUCY2D PON1 ZNRF1 NUBPL APEH TFEB NOVA2 PDSS1 BSN NANOS2 KCNH4 DPH6 TEAD1 CDH10 PAX5 AXL MDFI GNMT PIGP ERRFI1 ADAM28 CNPY3 HSPB9 SHISAL2B COL5A3 RNF123 PTCRA TSEN15 RDH8 PPP1R9A PRKD1 TTC3 SORCS3 SREK1IP1 MYPOP
Column: ab-23-0304-Supplementary-Table-S6.pdf-23-TBC1D22B

Genes (41): RANBP17 EVL SPCS1 GNL3 ATP10A IRGC SMG6 NPTX1 RBM45 SLC9A8 HIC1 GLT8D1 POLR3G ZBTB32 KIF5C EPPK1 EMC8 LYSMD3 UPK1A ADA2 YTHDF2 RFNG SMG9 RUNX2 ERCC6L2 BAHCC1 RAC3 NEK4 COX4I1 HMGA2 ARHGAP44 KIFBP SYT1 OLIG2 SUGCT LINGO2 IRF8 DCXR UPP2 KMT2B PTK7
Column: ab-23-0304-Supplementary-Table-S6.pdf-24-ENDOV

Genes (47): CD81 ANKRD11 EPC2 MBLAC2 TREML1 SNAI1 GRAP2 SLC25A16 B3GALT6 WDR45B GRIK3 VPS26C SLIT3 RNF114 VPS50 MCM3AP KRT23 ACAP3 ADAMTS6 THAP4 YBEY CDK18 SLCO5A1 RHBDL2 KRT39 NCOA2 SPG7 HMGA2 SDF4 BOK AKAP8 P4HA1 C1QTNF12 NOTCH3 MRM1 UBE2J2 LRRC20 AGTPBP1 PLGRKT CCDC89 LMO2 TREM2 SH3GL3 SCNN1D AKAP8L SYTL2 MEOX1
Column: ab-23-0304-Supplementary-Table-S6.pdf-25-FOXK2

Genes (45): GRB10 KRT40 MAPT GRIN3A MYO6 GGPS1 ADA2 RNF20 RTN4RL1 XPO6 KANSL1 CWC27 ATP2C1 SLCO5A1 ZBTB5 GABPB2 MLLT11 RCC1 KRTAP3-3 CACNA2D2 PDE11A ZNRF1 MRM1 KRTAP3-1 SEMA6C HIC1 POLR1E SLC26A9 PDE4D TBCE ARID4B PAG1 DPH1 TRNAU1AP PALD1 GGNBP2 CCDC6 CNOT10 DHRS11 OVCA2 STX8 PRF1 ADAM18 INSL6 FTO
Column: ab-23-0304-Supplementary-Table-S6.pdf-26-U6

Genes (42): DCAF6 KCNH8 TEAD1 NUCKS1 TEX264 GFUS CWC27 PYCR3 DDC POLR3G HMCN2 AOX1 GJC1 CALCRL ADAMTSL2 MYMK ZDHHC7 NFE2L3 MBLAC2 ARF4 TIGD5 RCC1 PDE12 TLCD4 EFTUD2 EEF1D RAD54L2 PPP1R9A SLC4A1 PHACTR4 CCDC57 TFPI HIGD1B RAB29 SLC60A1 SGO2 CFAP52 TRNAU1AP GNAT3 STX8 RUNDC3A CTNNBIP1
Column: ab-23-0304-Supplementary-Table-S6.pdf-27-OSBPL5

Genes (46): XPO6 CTNNBIP1 GMEB1 KCNH8 SNX24 MCU IRX3 PTHLH EMX1 PRODH2 CCN1 NDUFAF7 ERCC6L2 VSTM5 OIT3 SEPTIN2 CCDC30 ZC3H3 YTHDF2 GPR179 HDLBP KLHL41 SNX2 SOCS7 NPHS1 RANBP17 MRPL45 RFT1 HDHD5 IPO7 SMG6 PRKD3 KCNT2 ADAMTS6 SLC25A26 FASTKD1 ARHGAP33 LMTK1 NCOA2 BBS5 SPR TAFA1 KIF5C TSPAN32 MAFA ADA2
Column: ab-23-0304-Supplementary-Table-S6.pdf-28-CDH18

Genes (47): ACO2 PPT1 NOTCH1 MRPL2 PHF5A FOXP1 IHO1 ZMYND12 ZBTB5 CUL7 SIAE USP4 ASAP1 KLC4 SRCIN1 IMMP2L BLK EXOC6B SLC5A9 CBX6 SGK3 MROH9 NPTXR CAV2 SPA17 ROR2 SLC9A8 TMBIM4 LYN CDIN1 IRAK3 ANAPC16 CCDC15 CTNNBIP1 SUMO2 ACO1 CPED1 CAP1 PTK7 CCDC158 CAV1 NUP85 TEAD1 PALD1 NUP214 ASCC1 KCNT2
Column: ab-23-0304-Supplementary-Table-S6.pdf-29-GRHPR

Genes (46): ZNF623 IPO7 KCTD9 NIPSNAP3A CDK13 MAPK15 GFUS GNRH1 CCDC40 TIA1 TBC1D22B TMEM217 SYK SLC4A1 GUCA2A GAA ATP5PO ITSN1 KLF3 MROH9 TSNAX PDE11A EXOC6B CEP131 GUCA2B CCDC166 GNAT3 RCN1 PLEC ZMYND12 DEFB134 WIZ EIF4A3 AKAP8L RASAL3 RIMKLA CHST3 SRGN FOXJ3 SUGCT OSBPL5 REEP1 LMTK1 SUCLG2 FMO3 ARHGAP26
Column: ab-23-0304-Supplementary-Table-S6.pdf-30-DDX58

Genes (46): MAFA NPEPPS IRF8 MARCHF10 PPP1R37 NAPRT STAB1 STX8 VAV3 TIGD5 ZNF177 NODAL NT5DC2 TNRC6B PDHB RFT1 KCNT2 CACNA1A CHCHD6 MROH6 FOXJ3 SNTB1 TRIM64 RHPN1 KCTD6 RBM45 CCDC6 GMEB1 SPOCK2 PRKCD TRAPPC6A PXK GSDMD ASCC1 CD274 NKPD1 CDIN1 PYCR3 NISCH EEF1D PLPP3 RAD50 CCDC141 CAMTA1 EIF4EBP2 PLGRKT
Column: ab-23-0304-Supplementary-Table-S6.pdf-31-ADCY8

Genes (47): ATG4B CASP7 ADGRV1 SPTLC1 BCAR1 SEMA3C CD96 EID2 SPR NRAP RDH10 CFDP1 NKX2-6 DCAF6 MPC2 CNTROB CDH23 RANBP17 BTRC FOXP1 TLX3 PTH1R CCDC12 KCNAB3 FBXO3 FKBP7 PAG1 DCAF1 TRAPPC1 SLC5A7 SYT1 XDH CHD3 ITSN1 OPRD1 EVL FARP2 CTRB1 KCNQ1 ALOX5 PLEKHA3 RAD54L2 SUCLG2 RNF227 KIF6 THAP4 TRPM5
Column: ab-23-0304-Supplementary-Table-S6.pdf-32-OR9S35P

Genes (45): KIAA0513 IRX3 NT5DC3 CIBAR2 MRI1 ZNF791 MIER1 MAN2B1 SELENOF ATP5PO PNPO LRBA ADSL PRCP TNRC6B ESCO2 LSP1 ITSN1 TBC1D22B SLC9A8 TAF12 CYP26B1 GRIK3 SNED1 PRR33 OLFM2 TAFA1 CDH5 TNNT3 IL5 STX17 GOLM1 DPH6 TRNAU1AP BEAN1 UBE4B PBK RAB42 SP2 ATP2C1 ANO2 GLYCTK ERP44 PTPRT CCDC25
Column: ab-23-0304-Supplementary-Table-S6.pdf-33-SSR1

Genes (47): PRORP BYSL ARRDC5 DUOX2 GUCY2D CLSTN1 STAR PPP1R9A SESTD1 RBM15B UHRF1 SPR DOCK3 CCND3 SLC12A3 ALOX15B TMEM182 HSF5 DPM2 TEAD1 MANF SLC25A10 SORD MTMR4 EEIG1 EXOC6B CDH23 MRPL12 DUOXA2 SPATA6 USP49 NUP93 DUOXA1 LY6H NUFIP1 DCAF1 STAU2 PLIN3 SHANK2 RELN ASH2L OGDH GPIHBP1 MED20 CSNK1D BRIP1 HGS
Column: ab-23-0304-Supplementary-Table-S6.pdf-34-PAG1

Genes (47): GPS1 FBXL12 VAMP2 RANBP17 AP2A2 MRPS30 TFRC DCAF7 HES7 KCNH6 DUOX1 RHOJ SPC25 PIN1 SCIMP INKA2 ANKRD28 CAP1 NPEPPS PDE11A UBL5 DDX20 NOSTRIN PPT1 PRDM14 TTC39B FASN PER1 DUS1L RAP1A MTUS2 PCDH15 IFNAR2 SORCS3 CACNA2D3 USP43 OLFM2 DUOXA1 CPEB4 DHRS7C G6PC2 RFNG RBM17 ALOXE3 DUOXA2 DUOX2 TNK2
Column: ab-23-0304-Supplementary-Table-S6.pdf-35-MFSD9

Genes (47): IRX1 HNRNPU SACM1L TFRC ZSWIM4 HNF4G TIPRL GIPC1 KLHL36 SGK3 KSR1 ENTREP2 SLC6A20 RAB5C PTGER1 PLA2G12B SUCLG2 ITSN1 MCMDC2 GAS1 MSX1 KCNH4 EXOC6B USP10 ABHD6 PRKD1 UBA3 COX20 SPA17 PKN1 DNASE1L3 ZNF782 ADGRV1 DOCK5 CDC42BPB HCRT MLLT10 ERP44 TMF1 PRCP CDCA7 SESN2 ZFHX4 SIAE STAT5B GHDC SUGCT
Column: ab-23-0304-Supplementary-Table-S6.pdf-36-CACNA2D3

Genes (47): EOGT AIPL1 SLC2A1 PITPNM3 PIMREG ANK3 SNED1 RPL7 RWDD3 COL5A3 MEA1 TLCD4 RD3 RDH10 AOX1 ARHGEF3 MAD2L2 GLP2R GHR EMX1 RAD50 RCVRN SFXN5 ABHD6 FBXO6 KLHDC3 SUCLG2 ARHGAP23 CCDC15 FBXO44 CCDC152 PPP2R5D RRP36 GAS7 HEPACAM SHISAL2B DRAXIN DHRS7C JAZF1 BAZ1A PLGRKT TRAF5 CDH23 HS2ST1 CUL7 TMF1 PEX6
Column: ab-23-0304-Supplementary-Table-S6.pdf-37-DOCK5

Genes (48): AIF1L PPP1R9A RICTOR CAV1 POLR3H UBTF MXRA8 RAB3C AURKAIP1 TRIM71 MICU1 PRMT3 HDLBP TAS1R3 COL13A1 CAV2 CPTP CFAP74 FMO3 NBAS CLSTN1 ARL5A RCN1 FARP2 HROB ATXN7L3 DVL1 CACNB4 TRA2A ACO2 HMCN2 KIAA0513 SLC25A37 ZCCHC7 NOTCH1 ASB16 ZNF236 RALGAPA2 SEPTIN2 GUCY1A2 FOXK2 RANBP17 ZNF516 NUP214 NUP93 NTNG1 TMUB2 SNX10
Column: ab-23-0304-Supplementary-Table-S6.pdf-38-CHCHD6

Genes (46): OR6C74 NEIL2 PUF60 TMEM53 PCNT MLLT10 TEAD1 DACT1 SNX11 YBEY MICAL2 SFMBT1 SORCS3 SMPDL3B STX8 XKR8 USP12 STIMATE WASHC5 ADAM12 MAN1A2 PRICKLE2 TENT4B GSE1 FGF23 FANK1 SKAP1 NRBP2 ATOH1 KATNIP SUGCT EYA3 PRKG2 CAMTA1 NR4A3 RNF220 TIGAR SPRYD7 GPR161 EPPK1 EXOC6B PTHLH GATA4 JAZF1 CCND2 NSMCE2
Column: ab-23-0304-Supplementary-Table-S6.pdf-39-ZDHHC7

Genes (49): KLF17 DNPEP NLGN1 KIAA0825 HCST SKAP1 APLP1 SLC2A6 SHB CASP7 NPHS1 GGPS1 ANO2 TOP1MT XKR8 NR4A3 RHPN1 PDSS2 TYROBP STOX1 DAAM2 FANK1 MIER1 NOB1 SMPDL3B RPA2 CAMTA1 NFKBID RESP18 RAB3C CCDC6 KIRREL2 DDX50 MAP3K20 PLA2G12B WWP2 CACNA2D3 HKDC1 DNAI4 TBCE CACFD1 CDK6 BAZ1A ZNF3 DOCK5 TNRC6B ZKSCAN1 NUBPL OIT3
Column: ab-23-0304-Supplementary-Table-S6.pdf-40-CBX1

Genes (49): DDX20 CCDC15 TMEM81 FRMD3 MSI2 SLC6A20 INMT ATAD3A ATP10A U2AF1L4 USP12 DPEP1 PSENEN FOXP1 INKA2 TXNRD3 LZTFL1 PRDM8 HSPB6 ITIH4 PPP1R3C ZFHX4 CPNE7 DCAF15 ANKRD28 MUSTN1 KMT2B IGFLR1 EXOC6B STIMATE CRHR2 SSU72 FYB2 NDUFS4 PROSER3 ARHGAP33 KCND3 CHCHD6 TMEM240 ZNF236 IQCF6 RBBP5 NLGN1 CNTN2 MED13 EYA1 RFX1 LIN37 PFKFB3
Column: ab-23-0304-Supplementary-Table-S6.pdf-41-CFL2

Genes (45): NOTCH3 SYNGR4 FBXO2 EPHX3 GRIN2D HPCAL4 COQ9 NPHS1 KIRREL2 KDELR1 APLP1 CCDC102A TP53 FBXO44 STX8 FBXO6 FOLR3 JAK2 DOK4 DROSHA FOLR1 MAD2L2 SLC30A7 EFNB3 ZBTB5 FRMD3 KCTD9 BRD4 IMMT TMEM143 FOLR2 PRPF40A POLR2C SV2B REEP1 CWC27 NT5C1A GRHPR ARL6IP6 FYB2 KIF5C MRPL35 CHCHD6 DNAH2 WRAP53
Column: ab-23-0304-Supplementary-Table-S6.pdf-42-MBP

Genes (46): COX20 PRICKLE2 DNA2 PLCH2 CYP27A1 SOX6 YBEY GABRG1 PGLYRP2 STX17 ACTG2 TTC13 AHDC1 ATP10A ELK4 RASAL3 HNRNPU SLC25A16 ARV1 SLCO5A1 GRIK1 GCGR TNRC6B ERI3 IQCF2 ACOX2 KCTD6 R3HDM1 MCRIP1 DGUOK TTC33 EYA1 ERP44 MCM3AP ZIC4 PPP1R27 PKNOX2 PRKAA1 WIZ GABRB1 SYNPO2 SLC45A3 GRIP1 FRMD3 ZIC1 KLF17
Column: ab-23-0304-Supplementary-Table-S6.pdf-43-RASAL3

Genes (48): TRABD2B ZNF599 FAM135B RBP7 UBA3 POLR3G RHOA LPAR5 BRIP1 GRID2 AMT BAZ1A NOP2 NPY5R DBF4B NBAS TDRD7 CHD4 ZC3H4 CAV1 MASTL CNOT10 CTSD TCTA GLRA3 YME1L1 KCNB2 MBLAC2 IFITM10 ARL6IP5 NICN1 ARMH1 NPY1R PGGHG RAD54B TMF1 NSMCE2 TEKT3 ZNF181 POU6F2 FARP2 ADAM11 OR5I1 NMNAT1 EYA1 RAD54L2 PMP22 SESTD1
Column: ab-23-0304-Supplementary-Table-S6.pdf-44-FMOD

Genes (46): VIPR2 PTPRN PHOSPHO2 MCMDC2 RAD50 SYCE2 VWA1 PPP1R42 MYH10 PRKCQ LCLAT1 TCF24 TMEM278 RHOJ BEND3 PLEC IL5 FOXP1 MLLT10 RESP18 PPIG DUSP29 GNAT3 SKIDA1 SSU72 GCDH NDEL1 KCNMA1 CARD14 FMO3 EIF4A3 VPS50 MTRES1 PPFIA2 TAFA1 ATAD3A SGK3 FARSA KLF1 TMEM240 CFAP210 SGSH MIPOL1 KLHL23 TNFSF11 DNAH3
Column: ab-23-0304-Supplementary-Table-S6.pdf-45-STK25

Genes (44): CALR MAN1A2 MIER1 JPT1 CPA6 GADD45GIP1 SLC38A10 RAD23A SHROOM3 PRPF40A H2AC19 GOLGA4 MED20 KATNIP SUMO2 H2AC20 SV2A ATOH1 PAXBP1 HDLBP LIMD1 SHB KIAA0825 NFIX SESTD1 SLC25A17 AUH GPR108 ARMC7 BOLA1 KCNH8 CCND3 BYSL NT5C GTF3C1 C3 DYNC2I1 R3HDM1 H2AC21 ERCC6L2 SACM1L NLGN1 TRIP10 SLIT3
Column: ab-23-0304-Supplementary-Table-S6.pdf-46-MTUS2

Genes (49): GRINA DEPP1 EYA1 IDO1 SECTM1 DUSP8 FOXJ3 FBXO44 ZNF791 TMEM68 PRKG2 PRPF40A IDO2 NPLOC4 GLP2R FMNL2 USP47 FBXO2 MYL3 PLEC MOB2 RASSF4 UXS1 PARP10 SPOCK2 XDH KLC4 HDLBP JAZF1 PTH1R ZFHX4 THAP4 PCNT PTK7 DTYMK TGS1 ING5 OSBPL10 HK1 FAAP100 OSBPL6 AFAP1 TMEM72 TNFRSF8 MICAL3 TTBK1 SRGAP2 IRF1 STX17
Column: ab-23-0304-Supplementary-Table-S6.pdf-47-ATG4B

Genes (46): NKX2-6 SEPTIN2 DHX58 PRMT3 ITGA8 COPZ1 KAT2A NUDT13 ELAVL2 DYNLT5 FBXW11 PARM1 TMEM45A P4HA1 PPFIA2 CDK13 SP3 SLMAP PHOX2A ZNF599 ZNF385C FOLR1 FOLR2 DMAP1 LMTK1 BAIAP2 TCP11L2 ZNF181 SKAP1 BTBD8 FTO ERI3 SMARCAD1 CETN3 GPR84 SYK TRAM1L1 HDLBP NSMCE2 FARP2 ZNF385A INPPL1 HSPB9 POLR3B PPP1R7 RAB5C
Column: ab-23-0304-Supplementary-Table-S6.pdf-48-C14H8orf34

Genes (51): TNNC1 SESN2 ATP5IF1 POLR3G SMDT1 MCU ARHGEF3 NKX3-1 GAS7 WBP2NL DOCK5 NISCH PHF7 FOXP1 PDX1 ITFG1 CTNNA2 GPHB5 MICAL3 CABCOCO1 NDUFA6 FOXJ3 DNMT1 DNAJC8 NKX2-6 HK1 ATP5PO COL13A1 RHOJ CHRNB2 IRF8 NAGA UBE2Q1 INTS8 WDR45B SEMA3G ADAR NDUFS4 RPGRIP1L MEOX1 S1PR2 ETFBKMT MFSD2A RCVRN LYSMD3 BID RAB40B AMN1 PHETA2 ERCC6L2 CDC42BPB
Column: ab-23-0304-Supplementary-Table-S6.pdf-49-GTF2F2

Genes (42): RER1 CFL2 NT5DC3 TBC1D16 MEAK7 DPH6 PEX10 TRIM13 BAZ1A POU6F2 ASXL1 TIMCC ERCC6L2 KCNRG TACC1 CNBD1 POC1A MARK4 MAP2K4 GRID2 PCNT PPIL1 MIB1 ADA METTL6 EAF1 DCAF7 KCNH6 RPTOR ERCC2 PLCH2 CPNE5 RNF180 LYN KLC3 PLCB1 FAM135B XDH CKM TMEM45A NRGN RICTOR
Column: ab-23-0304-Supplementary-Table-S6.pdf-50-ARHGAP26

Genes (51): UQCR11 TBCK CDH10 GFAP HSF5 CTSB DNAAF19 KCNB2 NCAPG2 CFDP1 CACNA2D3 KRT23 HEYL BRIP1 COL13A1 ADSL BCAS3 SYT14 WRAP73 MAP2K4 PDHB TPRG1L FAM13A NLGN1 KIAA0825 FAM187A CWH43 MBD3 CEP170 FDFT1 RAD54L2 KRT20 KSR1 ESYT2 TSPAN18 TP73 RNF43 MEX3D EFNA2 KCTD6 GFRA1 MEGF6 SMIM29 MTUS2 TCF3 TNRC6B EFTUD2 PXK B3GALNT2 CACNA2D2 NUDT3
Column: ab-23-0304-Supplementary-Table-S6.pdf-51-MLLT10

Genes (45): TBCE GRIK1 PRKCQ PALD1 RAB29 SARDH R3HDM1 RREB1 CCDC12 FOXC2 CUL9 SSR1 IFNAR1 EDN3 UBE2D4 WRAP73 FAM163B PXK UBTF FOXL1 B3GALNT2 RSPO2 ZFHX4 UBXN2B LEPR DHCR7 SPEF2 DBH CAV2 GRIP1 PARD6G RPP14 SKAP1 SLC24A3 ATXN7L3 TP73 ABHD6 TMUB2 ELP4 SPON1 LY6E ACTR3 IL10RB DNPH1 BCAR3
Column: ab-23-0304-Supplementary-Table-S6.pdf-52-SLC41A1

Genes (50): PTPRQ MYF6 CAMTA1 FRMD3 SERPINF1 NUP210L CADPS RAB13 GUCA2B DCDC1 VAV3 RPS27 RALGAPA2 NTNG1 SLC6A9 RALGAPA1 SLC39A1 SLC16A7 CBX7 INTS2 GLI4 GUCA2A MED13 SERPINF2 GLRA3 FAM135B RAC2 FMNL2 SSTR3 SHB WDR81 ANTXR2 ARL5A C1QTNF6 TOP1MT PALD1 TRAM1L1 ZNF696 CMTM6 CREB3L4 MYF5 TSPAN32 KCNT2 MAP2K4 NLGN1 OR4K14 FOXJ3 RASEF SMYD4 JTB
Column: ab-23-0304-Supplementary-Table-S6.pdf-53-TPRG1L

Genes (47): PNKD AOX1 GPBAR1 NFIX AAMP ARPC2 ASGR1 NETO2 FMO2 LYN CIAPIN1 EYA1 WFDC1 SMARCAD1 ITFG1 DDX21 PANX3 SLC5A12 ERI3 DLG4 UBE4B HPGDS PKN1 FRMD3 DDX50 POLR2C ADCY2 SULT1C3 ZFHX4 ASGR2 R3HDM1 IFT54 ZBTB18 RALGAPA1 DDX39A ERC2 IL10 PTGER1 COQ9 DOK4 HTATSF1 SCARB2 CFAP74 DENND6A FHIT KCNMA1 EXOC6B
Column: ab-23-0304-Supplementary-Table-S6.pdf-54-SLC6A11

Genes (47): SESN2 LRBA BTBD8 PIM1 NDUFS4 ADAMTS9 APOB TEAD1 CEP290 TCF4 BCAR3 TRAF4 KCNT2 PRORP FRMPD1 NDEL1 AHSA1 PSMA6 FAM222B TLCD1 CLDN14 ZNF516 MLLT10 ST6GALNAC4 ADAMTS6 E2F3 ATP5IF1 MYH10 PCNT LMX1B NEK8 PIP5KL1 VIPAS39 GABRR3 TXNRD3 SUGCT NOXRED1 TRMT10B EPHX4 IL17RA ERP44 HDHD5 EEIG1 COX20 LDB2 DPM2 CABCOCO1
Column: ab-23-0304-Supplementary-Table-S6.pdf-55-GRIP1

Genes (47): SDK2 WDR81 CALR QSOX2 LHX3 ADSL KRT222 TLCD2 GADD45GIP1 SERPINB5 SYCE2 KSR1 CUL9 SMARCE1 STAU2 ENDOV APOB GATA4 SGSM3 SVEP1 UXS1 NOB1 HNRNPUL1 ARV1 SERPINF2 ASAP1 SERPINF1 TTC13 RAD50 RPTOR CCDC6 DNPH1 MERTK HORMAD1 CTSS SRF WWP2 AXL GRAP2 RAD23A ENTHD1 RBM15B GOLPH3L SLC30A7 DROSHA FARSA FARP2
Column: ab-23-0304-Supplementary-Table-S6.pdf-56-DCAF1

Genes (50): PPIA NEMP2 COL11A1 TH IRAK3 LINGO2 ZMIZ2 COPS8 DUSP8 DNA2 ANO2 DDIAS CETN3 IGF2 ELMO1 MYO6 MFSD6 PPFIA2 INS ASB1 GRB10 IDO2 PPP1R9A FN3KRP UTRN IFT54 ABCA13 RUFY2 PRCP OLFML1 SUGCT LDB2 TEKT3 KIAA1549L H2AZ2 MOB2 CDH18 ARRDC3 PWWP3A ZFAND4 SYT9 PTPN1 CROCC2 BMPR1A C2CD3 MARCHF8 NDUFS4 TBCD LRBA HIPK3
Column: ab-23-0304-Supplementary-Table-S6.pdf-57-OSBPL8

Genes (48): ZSWIM7 GALNT15 CHDH TSEN15 DOCK3 CDH18 ARHGEF3 CSDC2 SLC60A1 TTC19 CACNA1D MAN1A2 HMGA2 KIF3B PMM1 NCOR1 SPRYD7 ELK4 ZBTB18 CHD7 TMEM72 FRMPD1 SGCE USP47 ERC2 FOLR1 CDCA2 TBCE RASSF4 MICAL2 DESI1 OXNAD1 BCL2L13 FOLR3 STX8 FHIT BID CEP85 BCAS3 NPEPPS DKK3 PARVA UBXN11 WASF2 TFPI DPH3 SH3BGRL3 B3GALNT2
Column: ab-23-0304-Supplementary-Table-S6.pdf-58-ASXL1

Genes (47): TUBD1 TNFSF12 PRMT6 CBX3 SENP3 S100B LDB2 CCAR1 PCNT TNFSF13 TTC39B PTPRJ MRPL45 VMP1 VWF KCNH8 TMEFF1 CCDC9 MYO5A STOX1 HNF4G ZNF831 ITSN1 BICD1 USP31 MYO5C ANO2 SLC41A1 SCHIP1 ADAM18 ZNRF1 PPFIA2 AP2A2 RESF1 RXFP2 SPNS2 NTNG1 SAE1 NPEPPS BBC3 AGPAT3 DNAJA3 SPNS3 RPS6KB1 DIP2A NMRAL1 NEMP2
Column: ab-23-0304-Supplementary-Table-S6.pdf-59-IL2RA

Genes (44): NPEPPS PANK3 YPEL4 ITIH4 EYA1 TMEFF1 DNAH1 SPOCK1 SGCE BID OLA1 UBTF NCOA2 GSE1 GJC1 KCNT2 ZDHHC5 PSME3 NEK4 GRIP1 BCL2L13 SLC4A1 NPM2 ITIH3 APBA2 PPP1R7 EXOC6B AOX1 FGF17 EPC2 AOC3 RNF220 MICAL3 CREB5 CLP1 MEGF6 DRAXIN AOC2 ENTREP2 ITIH1 EFTUD2 MAD2L2 HIGD1B RRM1
Column: ab-23-0304-Supplementary-Table-S6.pdf-60-DMTN

Genes (46): SRCIN1 BICD1 KCNA5 SP3 TANC2 RNF20 IRX5 GRIN3A FRMD3 SNED1 FBXW11 MYO5C MTERF4 ESCO2 ULK2 MRPS30 PLAUR SLC16A7 WASF2 SLC9B1 SLIT3 AHDC1 CDCA2 INTS8 PLXNA1 SLC7A11 RUNX2 LRIG1 DOCK3 CADM4 PRICKLE2 XKR6 PASK SLC25A26 GPR3 CCNE2 TCF20 CCDC25 ENDOV MLLT10 C1QTNF7 ZFYVE9 SUGCT ANKRD11 GPR161 ARHGAP23
Column: ab-23-0304-Supplementary-Table-S6.pdf-61-PASK

Genes (47): SULF1 FKBP7 PANX3 DCDC1 PLCB1 UBR3 BTBD1 CDC42BPB DNM3 PITPNM3 MSRA RXFP2 FYRD1 GNMT TTC9 GDAP2 TMEM248 PTCRA CACNA2D3 ERC2 MICAL2 PIGC SLCO5A1 LPGAT1 LRBA LY96 MED13 CABCOCO1 SDC4 PRKRA RGS7BP CNPY3 TP53TG5 SIAE NCAPG2 CWH43 PJVK ALOX5 PLEKHA3 OSBPL10 ZC3H6 CIBAR2 VWF CSTPP1 EXOC6B NFE2L3 NTRK2
Column: ab-23-0304-Supplementary-Table-S6.pdf-62-MEGF6

Genes (42): BRMS1L WEE1 SUGCT OSBPL7 POLD3 C1QTNF7 KCNMB2 VAMP2 CECR2 BICD1 R3HDM1 PLPPR1 SPON1 CCDC3 ZNF143 TNRC6B TXNDC8 PER1 TMEM95 PLSCR3 SERTAD4 DNMT1 SCRN2 TNK1 TAB1 TMEM107 SP6 NEURL4 HOXB13 GRID2 HEATR5B EIF3G CRNN KCTD11 NARS1 EAPP ATP8B1 LRRC46 MRPL10 SNX2 MGAT3 RASSF6
Column: ab-23-0304-Supplementary-Table-S6.pdf-63-KCNH5

Genes (42): HACD1 INVS RCC1 CCDC34 ACBD5 RICTOR TRAPPC1 LSP1 TMCC2 TMPRSS3 DCAF6 TMPRSS13 ATP2C2 ITFG1 LGR4 EVL NUP54 DEGS2 PEX6 ESYT2 ABI1 PLEKHA3 AGTRAP CNTROB DIP2A TNNT3 SCARB2 LDAH PPP2R5D KCNAB3 CDC25A PHACTR4 S100B MICAL2 PTPRQ PRR33 ERP44 TFF1 DYNC2I1 RAD50 WFDC1 LCLAT1
Column: ab-23-0304-Supplementary-Table-S6.pdf-64-GPR161

Genes (46): METTL6 RESP18 TSPAN10 TRAPPC10 HES7 TANC2 HGS OXLD1 PPP1R7 SUCLG2 SCNN1A TNFRSF1A FAM89A NCOR1 EPC2 CCDC137 EAF1 PDE6G DNA2 RUFY2 APOBEC4 PTGER4 KCNB2 ARV1 ARL16 RNF180 ABCB11 PTPRN STIMATE ALOX12B MTERF4 ALOXE3 SPC25 LTBR FHIT ITGAV ARPC5 VIPR2 DOCK3 PASK COLQ NPLOC4 P4HA1 PFKFB3 G6PC2 DNAJB2
Column: ab-23-0304-Supplementary-Table-S6.pdf-65-PDE5A

Genes (44): TBCE TBC1D16 ZBTB32 SUCLG2 CFAP74 KMT2B CHP1 ADAM28 PROSER3 COL5A3 UBE4B DDIAS UBXN2B HSPB6 PFKFB3 CENPK CLDN14 PPT1 TMEM52 OLFM2 SKIDA1 R3HDM1 FBXW11 MLLT10 OR10G6 TCF4 PPWD1 ELMO1 ADAMDEC1 PRCP IGFLR1 LIN37 DPH3 CCDC40 EXD1 U2AF1L4 PSENEN TDRD7 HJV OXNAD1 GSE1 OR10S1 GLRA3 MSRA
Column: ab-23-0304-Supplementary-Table-S6.pdf-66-HOXB1

Genes (46): ABCC1 LRBA TMEM8B HS2ST1 GLRA3 ATP2C2 SLIT3 ADAMTS14 SUCLG2 CCDC172 ZNRF1 RNF220 RDH8 SELENOF ENPP7 UBL5 PDHB GRM2 COL5A3 MAN2B1 DNAH3 MARCHF10 LDHD RCAN1 TEX264 MKRN3 PAX8 CACNA1C CNTN6 CABCOCO1 HEATR5B STRN IFT25 CD82 FOXP1 FTO TMEM53 ARMH1 WDR83OS TMPRSS12 BICD1 PXK GRIK3 PEX26 FBXL12 TUBA8
Column: ab-23-0304-Supplementary-Table-S6.pdf-67-EXOC6B

Genes (47): SOX6 AZU1 CPEB4 SLC26A11 CD300A EPC2 HHAT TEAD1 H2AC20 LYPD6B MRPL10 DCUN1D2 SLC9D1 SF3B4 EXOC6B UCK1 MBD3 TMEM121 FLT1 DDIT4 MED16 SCRN2 ZFHX4 XPO6 IL4 GPRC5C KIF3A UQCR11 PLPPR3 PTH1R PTBP1 SV2A H2AC21 MTMR11 ELANE MLLT10 SH3BP5 PRRT1B SGSH POMT1 PRICKLE2 PRTN3 MEX3D CCDC12 LRRC46 BOLA1 OSBPL7
Column: ab-23-0304-Supplementary-Table-S6.pdf-68-TCF3

Genes (45): SECTM1 RBM15B ATP8B1 SUCLG2 ARID4B ZFP1 BRIP1 DOCK3 LRBA MOS TDRD7 FCHSD2 NPM2 NCAPG2 SHANK2 KIF3A EEIG1 MANF GRB10 TMEFF1 MYMX CPA6 XPO7 DMTN RPS20 FGF17 PLCH2 EVL SHISAL2A COL5A2 GPX7 SLC29A1 SLC25A16 SLC6A20 MAP3K20 LDHD EML1 PHACTR4 CAVIN4 TET1 GLUL PTPRT ZNRF1 FRMD3 PANK4
Column: ab-23-0304-Supplementary-Table-S6.pdf-69-CFD

Genes (48): DEUP1 SULF1 ITIH4 SLC25A39 CBX1 NLGN1 SNX11 AKAP8L DRAXIN SKP2 MCF2L2 LAPTM4A OR4D5 PCDH15 STIMATE KLK11 ITIH1 KLK9 LYST KLK8 AGTRAP CABCOCO1 ZFYVE9 EML1 PRICKLE2 EXOC6B RUNDC3A OR10S1 NFE2L1 ITIH3 SHMT1 XRCC6 DESI1 AKAP8 GRN CACNA2D3 PARPBP KLK10 MUSTN1 TAFA1 RHOJ WIZ SLC44A3 KLK7 NUP37 KLK6 NADK2 GRID2
Column: ab-23-0304-Supplementary-Table-S6.pdf-70-LZTFL1

Genes (48): GRM7 SLCO5A1 CDHR3 UNC50 FBXO10 POLR1E MED19 ASB14 HIC1 CLP1 DNAH12 C1R COA5 ACTR3 PTPRT SLC25A17 MLLT10 SNAI1 TMX2 BMPER CHCHD6 APPL1 CENPK RTN4RL1 ANTXR2 OVCA2 PAX5 NUBPL YY1 SEMA3C FHIT NDUFS4 CACNA2D2 PLXNA1 TNFSF11 SMG6 KLHL36 COTL1 PPWD1 MGAT4A ZDHHC5 DNAJC1 BRMS1L WNK2 DPH1 GSE1 KCNH7 BRIP1
Column: ab-23-0304-Supplementary-Table-S6.pdf-71-TRIM23

Genes (49): OSBPL7 STKLD1 FAM13A SHANK2 DAZAP1 CCND2 DIRAS1 REXO4 STAB2 KCNH8 RHOV KCNH1 AMOTL1 SLC47A2 ADAMTS13 CCNK FAM222B DNAI4 RPL7L1 ADAM7 GAMT NCAPG2 PDE11A PRKD1 FMNL2 CCDC85C PPP1R14D FOXL1 PARM1 SPINT1 YBX1 MIER1 TANC2 GSE1 SLC39A3 NT5DC3 STK39 BICRAL MTHFSD GNG7 SLC6A11 NDUFS7 LDB2 CCDC30 PPIH PWWP3A PDGFB FOXC2 TAB1
Column: ab-23-0304-Supplementary-Table-S6.pdf-72-VCPIP1

Genes (48): HEMK1 CNTROB MYH10 GUCY2D PKNOX2 KCNMA1 TPM4 FOXA2 KLK13 DYRK1A CRISP3 BTBD1 CTDP1 RBBP4 SYNC CRISP2 ARID4B DNM1 KLK9 FYRD1 TM6SF1 SUGCT KLK11 KLK8 SIAE FAAP20 NEFM YY1 GABRR3 TFF2 PPM1N RTN2 KLK12 USP4 SGCD PRKCZ GOLGA2 LYN KLK10 ZRANB2 NEFL SLC25A29 RHOA NUP214 GPX1 VASP TFF1 FOSB
Column: ab-23-0304-Supplementary-Table-S6.pdf-73-ALDH3A2

Paper: PMC10915192 (part 3 of 4)
